Paper: PMC12274708
Gene lists read by software from the paper's tables and supplementary files (Rummagene). Names were converted to human gene symbols, whatever the organism studied; row order is not kept.

Column: mmc2.xlsx-TableS4_ProteinCodingDEGs-Table_S4_Differentially_expressed_protein-coding_genes_in_regenerating_feather_follicles_of_wild-type_versus_orange_zebra_finch_varieties
Genes (19): MC1R, NALF2, SELE, ADIPOQ, TMEM163, C1QL3, FABP3, EEF1A2, SLC24A5, OCA2, HPGDS, PPM1H, RAB3C, CAPS2, NMNAT2, CHMP2A, GASK1A, NR4A3, CNGA3
